Gene lists read by software from the paper's tables and supplementary files (Rummagene). Names were converted to human gene symbols, whatever the organism studied; row order is not kept.

Genes (22): APOBR APOE ARPC1B ATOX1 ATP6V1G2 BET1L CTRL DAG1 GMPR2 IL27 MAX NFE2 NPPA PSMB1 RALY SPRED2 TCL1A TREH USP8 VSNL1 WBP2 YES1
Column: 41598_2024_Article_72281.nxml-Table_1-Protein; 41598_2024_72281_MOESM1_ESM.xlsx-S3-Unnamed_1; 41598_2024_72281_MOESM1_ESM.xlsx-S5-Unnamed_1

Genes (304): A4GNT AAMDC ADA2 ADAM22 ADAMTS16 ADAMTS4 ADGRB3 ADH1B AHNAK AKAP12 AKR7A2 AKT3 ALDH3A1 ALDOB AMBN AMY2A AMY2B ANG ANGPT2 AOC3 APOA2 APOBR APOC1 APOC3 APOE ARF4 ARL2BP ARPC1B ASAH2 ATOX1 ATXN2L AZU1 BCAT2 BET1L BGLAP BLMH BPIFB2 BPNT1 BRD2 BTN3A2 C19orf12 CA3 CACNB3 CADM1 CAMP CBL CBLIF CCL19 CCN1 CCS CD177 CD207 CD33 CD46 CDA CDON CDSN CEACAM19 CFHR3 CFL2 CGB8 CHAC2 CHST9 CLEC1A CLEC7A CNPY3 COL18A1 COL6A1 COL6A3 COMT CPA2 CRELD2 CRISPLD2 CSK CTF1 CTRB2 CTRL CTSE CWC15 CXCL10 DARS1 DDC DDOST DNAJB14 DNMBP ENPP2 ERAP1 ERLEC1 F11R FABP5 FADD FAM177A1 FBLN1 FCGR2B FES FGFR4 FKBPL FN1 FNDC1 FSTL3 G3BP1 GAA GABARAPL2 GCA GCKR GGPS1 GGT1 GLIPR2 GMPR GMPR2 GNMT GNPNAT1 GP1BA GPA33 GPHA2 GPN1 GPX7 GRIK2 GRPEL1 GSS GSTM3 GSTM4 GSTO1 HAPLN4 HDDC2 HIBCH HLA-A HOMER2 HTATIP2 HTN3 IDUA IFNL3 IGFBP3 IL10RA IL17RA IL1RN IL20RB IL27 IL27RA IL2RA IL31RA IL33R IL34 IL7R IRAG1 ITIH1 ITIH4 ITPKA ITPR1 JUND KIR2DL4 KIR3DL1 KIT KLK14 L1CAM LAT LATS1 LCN1 LCT LEAP2 LMNB1 LRP11 LTBR LY75 MANF MAP1LC3A MAP2K3 MAP4K5 MAPK13 MAPKAPK2 MARCO MAX MFNG MICALL2 MLN MMAB MMP13 MMUT MPI MSMB MST1 MTUS1 MYO9B MYORG NAA80 NAGA NAGK NDE1 NECTIN4 NELL2 NFE2 NFKB1 NID2 NMB NPPA NRBP1 NTNG1 NUDT5 OBP2B OPLAH OSMR PACS2 PAMR1 PCSK7 PER3 PGM2 PHLDB1 PIK3IP1 PLA2G1B PLAT PLEKHO1 PLXDC2 PNP POMC POR PPID PRELP PRKCA PRR4 PRSS3 PRTG PSAPL1 PSMB1 PSMB4 PTN PTX3 PYY RAD23B RALY RARRES2 RGS18 RNASEH2A RNF43 RPE RRM1 RSPO3 SAXO6 SCGN SCO2 SELENOW SEMA3E SEMA3F SEPTIN11 SERPINA10 SERPINA5 SERPINC1 SERPINE1 SERPINI1 SF3B4 SFTA2 SH2B3 SHISA5 SHMT1 SLA2 SLAMF6 SMAD3 SMPDL3A SPHK2 SPRED2 STX4 SULT1A1 SUSD5 SV2A SWAP70 TAPBP TCEA2 TCL1A TDRKH TEC TEK TES TESC TGFB1 TGFBR2 TGM4 TIMM10 TJAP1 TLR1 TMEM25 TMEM9 TNFRSF17 TNFRSF6B TNFSF13B TP53 TPPP3 TREH TST TTL TYRO3 UCMA ULK3 UROS USP8 VAMP8 VNN2 VSNL1 VWC2L WBP2 WFDC1 WFIKKN1 WNT9A YES1 ZP3 ZPR1
Column: 41598_2024_72281_MOESM1_ESM.xlsx-S4-Unnamed_1

Genes (21): APOBR APOE ARPC1B ATOX1 ATP6V1G2 BET1L CTRL DAG1 GMPR2 MAX NFE2 NPPA PSMB1 RALY SPRED2 TCL1A TREH USP8 VSNL1 WBP2 YES1
Column: 41598_2024_72281_MOESM1_ESM.xlsx-S6-Unnamed_0; 41598_2024_72281_MOESM1_ESM.xlsx-S6-Unnamed_2

Genes (12): APOBR APOE ARPC1B ATOX1 DAG1 MAX NPPA PSMB1 RALY SPRED2 USP8 WBP2
Column: 41598_2024_72281_MOESM1_ESM.xlsx-S7-Supplementary_Table_7_Druggability_of_proteins_potentially_causally_associated_with_TL

Paper: PMC11405721
